Source: Rummagene, which extracts columns of genes from supplementary tables. Genes are given as human symbols even where the study used another organism, and not in the table's order.

Genes (5): MT-CO1, MT-CO2, MT-CO3, MT-CYB, MT-ND1
Column: 1471-2148-4-25.nxml--Gene
Caption: developed for obtaining clones of insect endosymbiont DNA that have been described in detail [**2**]  Oligonucleotide primers for PCR amplification of whitefly mitochondrial DNA fragments.aCOICOIICOIIICYTBND116S12S

Paper: PMC512530
